Paper: PMC9873550
Source: Rummagene, which extracts columns of genes from supplementary tables. Genes are given as human symbols even where the study used another organism, and not in the table's order.

Column: fnut-09-1101868.nxml--Sample_code; fnut-09-1101868.nxml--Sample
Caption: The gelatinization temperatures and enthalpy of the endothermic peaks were presented in **Table 4**  Thermal properties of sorghum starchS1S2S3S4S5S6S7S8S9S10S11S12S13S14S15S16S17S18S19S20S21S22S23S24S25S26S27S28S29S30
Genes (18): FAU, PSMD1, RPS13, RPS15, RPS16, RPS17, RPS18, RPS19, RPS20, RPS21, RPS23, RPS24, RPS25, RPS26, RPS27, RPS28, RPS29, RPS5
